Paper: PMC13099932
Source: Rummagene, which extracts columns of genes from supplementary tables. Genes are given as human symbols even where the study used another organism, and not in the table's order.

Column: mmc3.xlsx-Feuil1-Unnamed_4
Genes (1703): AADACL4 AARS1 ABCA3 ABCC1 ABCC5 ABCG2 ABHD6 ABI2 ACACA ACER2 ACER3 ACOT13 ACOX1 ACSL6 ACSM1 ACSS2 ACVR2A ADAM11 ADAM19 ADAM22 ADAMTS5 ADAR ADGRF1 ADGRL4 ADIPOR2 ADORA2B ADRA1D AEBP2 AGAP1 AGBL5 AGFG2 AGL AGO1 AHNAK AIF1L AIG1 AK1 AK2 AK7 AKAP13 AKAP19 AKIRIN1 ALCAM ALDH4A1 ALG8 ALG9 ALKBH6 ALPG ALPP ALS2CL AMD1 AMDHD1 AMER3 AMFR AMMECR1L AMT ANAPC1 ANK1 ANK2 ANK3 ANKAR ANKLE1 ANKRD52 ANOS1 AP2A2 AP2M1 AP3B1 AP5M1 APBB1 APC APC2 APMAP APPL1 AR ARAP1 ARG2 ARHGAP17 ARHGAP32 ARHGAP44 ARHGEF25 ARHGEF33 ARHGEF9 ARID1B ARL1 ARL4A ARL6IP1 ARMCX6 ARNT2 ARPC1A ARPP19 ASCC2 ASH1L ASIC1 ATF7 ATF7IP ATG16L1 ATG3 ATIC ATOH8 ATP10B ATP10D ATP11A ATP13A4 ATP2A2 ATP2B1 ATP5F1E ATP8A2 ATP8B4 ATRNL1 ATRX ATXN2 ATXN7L1 AUTS2 AVIL AZIN1 B2M B9D1 BACE1 BACH1 BAG2 BASP1 BAX BBC3 BBS1 BBS9 BBX BCAM BCL2 BCL2L1 BCL6 BCL7C BCLAF3 BDNF BDP1 BEND2 BEND7 BEST1 BET1 BID BIN2 BIRC2 BLM BMI1 BMP1 BMP2K BMPER BPIFA2 BPY2 BPY2B BPY2C BRAF BRCA1 BRCC3 BRD7 BTC BTK C11orf42 C11orf58 C12orf42 C19orf84 C1orf53 C1orf56 C2 C21orf91 C2CD2L C2orf42 C3orf38 C5AR2 C5orf24 CACFD1 CACHD1 CACNA1B CACNA1C CACNA1E CACNA1G CACNA2D3 CACNA2D4 CACNB1 CACNB4 CACNG2 CACNG7 CACUL1 CACYBP CADM2 CALCOCO1 CALCRL CALU CAMK2B CAMSAP2 CAND1 CAPN14 CAPRIN1 CARD6 CARM1 CARNMT1 CASC3 CASP10 CAST CAVIN4 CBX5 CBX6 CCAR2 CCDC120 CCDC148 CCDC159 CCDC32 CCDC50 CCDC73 CCDC93 CCL4L1 CCL4L2 CCN2 CCNT1 CCR1 CCR5 CCT3 CD276 CD2AP CD5L CD84 CD93 CDC23 CDC42 CDCA4 CDCA7 CDH16 CDH3 CDIP1 CDIPT CDK13 CDK19 CDK5R1 CDK8 CDKL3 CDKL4 CDON CDRT4 CDSN CEACAM6 CECR2 CELF1 CELF2 CELSR2 CELSR3 CEMIP2 CEP120 CEP85L CERKL CERS6 CES2 CES5A CFAP77 CFAP91 CFH CFHR5 CGGBP1 CHAD CHD9 CHI3L1 CHRM3 CHST11 CHSY3 CHTF8 CHURC1-FNTB CIBAR1 CIC CIDEC CIITA CKLF-CMTM1 CKMT1A CKS1B CLASP2 CLCA2 CLDN16 CLIP3 CLK3 CLPB CLRN1 CMTM1 CNIH2 CNIH4 CNMD CNNM2 CNOT1 CNOT3 CNOT6L CNPY2 CNRIP1 CNTN1 CNTN2 CNTN6 CNTNAP1 COL10A1 COL1A1 COL25A1 COL27A1 COL5A2 COLGALT2 COMP CPEB2 CPEB4 CPLX2 CPLX3 CPNE3 CPNE9 CPPED1 CRABP2 CRAT CREBRF CREBZF CREG1 CRH CRHR1 CRIPT CRTC3 CRYBA1 CS CSF1R CSGALNACT1 CSMD2 CSNK1A1 CSNK1G1 CSNK1G3 CSNK2A2 CSRNP1 CSTPP1 CTNND1 CTR9 CTSH CTU1 CUL3 CUL4B CUTA CUX1 CUX2 CWC15 CWC25 CXCL10 CXCL6 CYB561A3 CYB5D2 CYBC1 CYBRD1 CYCS CYFIP2 CYLD CYP11B1 CYP2C8 CYP3A4 CYP46A1 CYP4A22 CYTIP DAB1 DAB2 DACH2 DAGLA DAZAP2 DBNL DCAF12 DCAF8L1 DCDC1 DCLK1 DCTN1 DCTN3 DCUN1D1 DDB2 DDX3X DDX3Y DDX42 DDX46 DENND1B DENND6A DESI1 DET1 DGCR6L DGKD DGKZ DHRSX DHX40 DICER1 DISC1 DLL1 DLX6 DMTF1 DMXL2 DNAAF19 DNAAF6 DNAH14 DNAH3 DNAJA4 DNAJB5 DNAJC18 DNAJC30 DNASE1 DNM3 DNMBP DOCK7 DPEP1 DPF3 DPH5 DPPA4 DRGX DSC2 DSEL DST DTNA DUSP5 DYNC1LI2 DYNLT3 DYRK2 DYRK4 EAPP EBAG9 EBF1 EBPL EDA EFCAB14 EFHD1 EFNB3 EGR2 EGR3 EIF3J EIF4A1 EIF4A2 EIF4EBP2 EIF5 EIF6 ELAVL1 ELAVL2 ELF5 ELK1 ELN ELOVL1 ELOVL4 EMCN EN1 ENOX2 ENPEP ENPP4 ENPP7 ENTPD4 EPB41 EPHA4 EPHX2 EPN2 EPS8 ERAP2 ERLIN1 ERVFRD-1 ERVW-1 ESD ESPL1 ESRP2 ETV5 EVA1B EXOC5 EXOC6B EXOSC2 EYA1 EYA2 FABP1 FADS1 FAF2 FAIM FAM107B FAM110C FAM133B FAM168A FAM180A FAM180B FAM181B FAM185A FAM187A FAM193A FAM216B FAM222B FAM234B FAM3A FAM53C FAM78B FAN1 FANCG FBLN5 FBN1 FBN2 FBRS FBXL12 FBXL20 FBXO10 FBXO16 FBXO33 FBXO4 FBXO42 FBXW10B FBXW4 FCRL4 FDXACB1 FEZF1 FGD4 FGFR1 FIGN FILIP1L FKBP14 FKBP1A FKBP1C FLNA FLYWCH1 FMNL3 FMO1 FMR1 FNTB FOXI1 FOXM1 FOXN3 FOXO3 FOXP2 FOXP3 FRAS1 FRAT2 FSTL1 FTO FURIN FUS FXN FXR2 FXYD5 FYTTD1 FZD3 FZD4 FZD6 FZD8 G3BP1 G3BP2 G6PC3 GABPB1 GABRA1 GABRE GABRR1 GADD45A GAL3ST1 GANAB GARIN6 GARRE1 GAS7 GCK GCNT1 GCSAML GDAP1L1 GDF11 GDPD5 GFPT1 GIT1 GK GKN2 GLCE GLP1R GLS GLYATL2 GMPR2 GNAI1 GNAQ GNAS GNB1 GNE GOLGA5 GOLGA7 GOLGA8F GOLGA8G GOLGB1 GOLT1A GOLT1B GOT2 GPALPP1 GPATCH2L GPC2 GPCPD1 GPR137 GPR68 GPS2 GPX8 GRAMD1A GREM1 GRID2 GRIN1 GRIP1 GSK3B GSPT1 GSTCD GSTM2 GSTM3 GTF2IRD1 GZF1 H1-5 H2AB1 H2AB2 H2AB3 H4C5 H4C8 HACD3 HAO1 HAPLN4 HAUS6 HAX1 HBP1 HDAC11 HDAC4 HECTD2 HECTD3 HECTD4 HELB HELZ HEMK2 HERC1 HES6 HES7 HEXIM1 HHLA1 HIF3A HIPK1 HIPK3 HIVEP1 HLA-DOB HLA-F HMGA1 HMGCLL1 HNRNPK HOMER1 HOXB1 HOXB7 HOXD3 HP HPD HS3ST4 HS3ST5 HS6ST2 HSD11B2 HSFX2 HSPA12A HSPA9 HSPB6 HYCC2 ICOS ID3 IDH1 IDH3B IER3IP1 IFT80 IGF1R IGF2 IGF2BP1 IGF2BP3 IGF2R IGFBP3 IGFBP5 IGFBP6 IGFBP7 IGFL3 IKZF4 IL11RA IL1RAP IL1RAPL1 IL22 IL2RA IL36B IL36RN ILRUN IMP3 INA INHBA INPP5D INSIG1 INSL3 INSM1 INTS3 INTS4 IQGAP1 IQSEC3 IRAG1 IRAG2 IRF2BPL IRF5 IRS1 ITGA10 ITGA11 ITGB2 ITGB5 ITSN1 IYD JADE2 JAGN1 JAK3 JAM2 JCAD JMJD1C JMY JOSD1 JPH1 JPH2 JPH4 JUN KANK1 KANK4 KAT2A KBTBD7 KCNC1 KCNC2 KCNC3 KCNC4 KCNE5 KCNH8 KCNJ10 KCNJ14 KCNK10 KCNMB4 KCNQ4 KDELR1 KDM2A KHDC4 KHDRBS1 KIAA0513 KIAA1328 KIAA1958 KIAA2012 KIF13B KIF21A KIF3B KIR2DL1 KIR2DL3 KIR3DL2 KIRREL2 KLC2 KLF10 KLF12 KLF7 KLHL12 KLHL27 KLHL3 KLHL31 KLHL6 KLK15 KMO KMT2A KMT2D KPNA1 KRABD5 KRT14 KRT6B KRT74 KRTAP5-4 KRTAP5-7 KSR2 KY L3MBTL2 L3MBTL4 LAD1 LAYN LCE6A LDAF1 LDLRAP1 LEMD3 LFNG LGI3 LHX4 LHX9 LIAT1 LIFR LILRB4 LIMD1 LIMS2 LIN7A LIN9 LMO7 LONRF2 LPGAT1 LPP LRCH2 LRP1B LRP2 LRP6 LRRC17 LRRC20 LRRC23 LRRC28 LRRC3B LRRC40 LRRC74A LRRFIP2 LRRK1 LRRN3 LRTOMT LSM14A LTA4H LY6E LYSMD3 LYST LZTS2 LZTS3 MAEA MAFG MAG MAGT1 MAML3 MANEA MAOB MAP1A MAP1B MAP2K3 MAP2K4 MAP2K7 MAP3K11 MAP3K13 MAP3K2 MAP3K4 MAP3K5 MAP3K9 MAP6 MAPK1 MAPK1IP1L MAPK7 MAPKBP1 MARCHF4 MARCHF7 MAX MBNL3 MC1R MC2R MCAM MCC MCRS1 MCU MDGA1 MDN1 MECP2 MECR MED29 MEGF11 MEN1 MERTK METTL9 MFAP5 MFHAS1 MFSD6 MGA MICAL3 MIER3 MIGA1 MINAR2 MINK1 MIPOL1 MKLN1 MKNK1 MLH3 MLST8 MMGT1 MMP16 MOB3B MPIG6B MREG MRPL4 MRPL40 MRS2 MS4A1 MS4A14 MS4A6A MSANTD2 MSANTD3 MSANTD3-TMEFF1 MSN MSR1 MST1R MTA1 MTCL2 MTMR4 MTMR8 MTPN MTREX MTURN MUC17 MUSTN1 MYBL1 MYCT1 MYEF2 MYH1 MYLK MYLK3 MYNN MYO10 MYO1A MYO1F MYOF NAA15 NAA25 NAA30 NAALAD2 NAMPT NAV1 NAV3 NBAS NBDY NBL1 NCBP2 NCKAP1L NCKIPSD NCR3LG1 NDUFA2 NDUFS8 NECTIN1 NECTIN3 NEDD4L NEGR1 NELFE NEMP1 NETO1 NEUROD2 NFAM1 NFASC NFIA NFIC NGLY1 NHLRC2 NIBAN1 NID1 NIPAL3 NIPBL NISCH NKAIN1 NKAPD1 NKAPL NKTR NMNAT1 NMRAL1 NOLC1 NONO NOP2 NOP56 NOS2 NOVA1 NOVA2 NPAT NPIPB5 NPRL2 NPTXR NR2E3 NR2F2 NR3C2 NR4A3 NR6A1 NRARP NRROS NSD1 NSF NSFL1C NSMF NTN1 NTN4 NUCB2 NUFIP2 NUMB NUP107 NUP160 NUP88 NUPR1 NUS1 NUTF2 NUTM2A NUTM2B NUTM2D NUTM2G NWD2 NXF1 ODF2 OGT OLFM3 ONECUT2 ONECUT3 OR2A4 OSBP2 OSBPL1A OSBPL3 OSBPL5 OSR1 OSTN OTUB1 OTUB2 OTUD3 OTULIN OVOL1 OXLD1 OXTR P2RX7 P2RY12 P2RY14 P2RY2 P4HB PABIR1 PABPN1 PADI1 PAFAH2 PAGE1 PAIP1 PAIP2 PAK2 PAK3 PALM2AKAP2 PAM PAPPA PAPSS1 PAQR9 PARD6G PARL PARP14 PATE3 PAX8 PAX9 PBX1 PCARE PCDH1 PCDH17 PCDHB13 PCGF5 PCIF1 PCSK2 PDCD1LG2 PDE7A PDGFB PDGFRB PDLIM3 PDSS2 PEBP4 PEDS1 PELI2 PER3 PFKFB2 PFKM PFN1 PHF11 PHF14 PHF20 PHF20L1 PHF6 PHF8 PHYHD1 PI4K2B PIEZO2 PIGG PIGP PIK3C2G PIK3C3 PIK3CA PIK3CB PILRB PIM2 PINLYP PIP4K2B PIP4K2C PITPNA PITPNC1 PITPNM2 PKD2L2 PKNOX2 PLA2G10 PLAA PLAAT3 PLAAT4 PLD1 PLD5 PLEK2 PLEKHA4 PLEKHG4B PLEKHM1 PLEKHO2 PLPPR2 PNISR PNLIPRP2 PNPO PODXL POLA1 POLDIP2 POLDIP3 POLE POLG POLK POLQ POLR1A POLR1D POLR1F POLR3H POM121 POTEC POTEG POTEI POTEM POU2F1 POU2F2 POU3F1 POU6F2 PPAN-P2RY11 PPARGC1B PPFIA1 PPIL2 PPIP5K1 PPM1A PPM1G PPM1M PPP1R11 PPP1R12A PPP1R16B PPP1R26 PPP1R9B PPP2CA PPP2R1A PPP2R5A PPP2R5D PPP2R5E PPP3CC PPP4R4 PPP6R3 PRAF2 PRDM7 PRDM9 PRELID1 PRELP PREX2 PRICKLE4 PRKAA1 PRKCA PRKCE PRKCG PRKD1 PRKRA PRMT5 PRODH2 PROX1 PRPSAP1 PRPSAP2 PRR22 PRR23B PRR30 PRR5L PRRX1 PRRX2 PRSS36 PRTG PRX PRXL2A PSD4 PSMB7 PSMD1 PSMD3 PSMD7 PSMF1 PSMG4 PTAR1 PTBP2 PTBP3 PTCH1 PTEN PTGER3 PTGFRN PTGR1 PTH1R PTK7 PTMA PTPA PTPDC1 PTPMT1 PTPN4 PTPRD PTPRK PTPRT PTPRZ1 PUM2 PXDN PXDNL PZP QPRT RAB11FIP4 RAB11FIP5 RAB14 RAB18 RAB21 RAB23 RAB27B RAB3B RAB6B RAB8A RAB9B RABGAP1L RACK1 RAD18 RAD51C RAF1 RALGAPB RAP2A RARG RARRES1 RASA2 RASSF4 RBBP6 RBFOX2 RBFOX3 RBM10 RBM22 RBM42 RBM44 RBM46 RBM4B RBM5 RBMX RBPMS RBSN RC3H2 RCAN2 REG3A REPS2 REST RET RFFL RFX3 RGMA RGMB RGPD2 RGS7BP RHEX RHO RHOC RHOG RHOQ RHPN2 RIC3 RIC8B RIF1 RIMS3 RIMS4 RMDN1 RNF111 RNF115 RNF135 RNF146 RNF152 RNF182 RNF217 RNF31 RNF32 RNF4 RNF41 ROCK2 RORA RPL18A RPS6KA5 RRAGC RRM1 RRM2B RRP12 RS1 RSAD2 RSF1 RSPH10B RSPH10B2 RSPH4A RSPRY1 RSRC1 RTBDN RTL6 RTL9 RUBCNL RUFY3 RWDD3 RYBP SAE1 SARNP SATB1 SBF1 SCARB2 SCLY SCN2B SCOC SCYL1 SEBOX SEC14L4 SEC31B SELENOI SELPLG SEMA4C SEMA5A SEMA5B SENP1 SERPINA3 SETD5 SEZ6 SEZ6L2 SF3B1 SFMBT2 SFRP1 SFT2D3 SGCG SGMS1 SGSM1 SH3BGRL3 SHF SHISA7 SHISA9 SHISAL1 SHOC2 SHPRH SIDT1 SIGLEC10 SIGLEC15 SIGLEC8 SIM1 SIRT2 SIX1 SKI SKIL SLAMF1 SLAMF9 SLC12A4 SLC12A5 SLC13A2 SLC15A4 SLC15A5 SLC19A3 SLC1A1 SLC22A17 SLC25A12 SLC25A22 SLC25A23 SLC25A24 SLC26A2 SLC26A5 SLC29A2 SLC30A10 SLC30A7 SLC30A8 SLC31A1 SLC34A2 SLC35A2 SLC46A1 SLC4A3 SLC5A3 SLC6A11 SLC6A17 SLC6A18 SLC6A20 SLC7A10 SLC9A5 SLC9B2 SLFN13 SLITRK1 SMAD1 SMAD5 SMAGP SMARCA2 SMARCC2 SMARCD1 SMIM13 SMIM7 SMIM8 SMN1 SMPD4 SMURF2 SMYD2 SNAPC2 SNPH SNRK SNTB1 SNTB2 SNX10 SNX14 SNX21 SNX25 SNX4 SOCS2 SORBS1 SORCS3 SORL1 SORT1 SOS1 SOWAHA SOX12 SP1 SP100 SP140L SP7 SPATA17 SPNS2 SPOCK3 SPRED1 SPRY3 SPRY4 SPSB1 SPTBN4 SPTLC2 SPTSSA SPTY2D1 SQOR SREK1IP1 SRL SRP72 SRRM2 SRSF1 SRSF11 SRSF3 SRSF7 SRXN1 SSH2 SSR1 SSUH2 ST18 ST6GAL1 ST6GALNAC3 ST8SIA2 ST8SIA3 STAMBP STARD10 STC1 STEAP4 STIM1 STIM2 STIMATE STK32A STK36 STON1-GTF2A1L STX11 STYX SULF2 SUMF2 SVEP1 SYN1 SYNCRIP SYNGAP1 SYNGR1 SYNRG SYT16 SYT17 SYT7 SYT9 SZRD1 TAB2 TACC1 TAF1 TAF1C TAF1L TAF2 TAF9B TAFA1 TAOK1 TARDBP TARS3 TAX1BP1 TBC1D22B TBC1D28 TBC1D5 TBCE TBCK TBL1X TBL2 TCEA1 TCF12 TCIRG1 TCTA TEAD1 TENM4 TERF2 TERF2IP TEX35 TFAP2B TFDP3 TG TGDS TGFBR3 TGM1 THADA THAP1 THAP10 THOC1 THRA THRAP3 THSD4 THSD7A TJAP1 TLCD1 TLE4 TLN1 TLX3 TMC3 TMCC1 TMED10 TMEM109 TMEM120B TMEM126B TMEM132A TMEM132B TMEM132E TMEM14B TMEM151B TMEM154 TMEM181 TMEM184B TMEM214 TMEM255A TMEM268 TMEM35B TMLHE TMOD2 TMTC1 TMX3 TNFRSF10D TNFSF10 TNN TNR TNRC18 TNRC6B TOB2 TOMM34 TOMM40L TOMM70 TOP1 TOP2A TOP3A TOX4 TP53TG3 TP53TG3B TP53TG3C TP53TG3D TP63 TPBGL TPH1 TPM1 TPM3 TPP1 TPRG1 TPRX1 TRAF3 TRAF5 TRAK2 TRAPPC8 TRDMT1 TRIM11 TRIM22 TRIM23 TRIM49B TRIM66 TRMT1L TRMT9B TRPC4 TRPM2 TSC22D2 TSHR TSKU TSNAXIP1 TSPAN31 TSPAN8 TSPAN9 TSPY3 TSPYL5 TTBK1 TTC23L TTC31 TTC9 TTLL9 TTPAL TUBB TUBB3 TUBD1 TXNDC2 TXNIP TXNRD1 TYW1 UBALD1 UBE2E1 UBE2G1 UBE2J2 UBE2K UBE2N UBE2NL UBE2R2 UBE3D UBL4B UBLCP1 UBN2 UBXN10 UBXN7 UFM1 UNC13C UNC5A UNC80 UNKL USH1G USP12 USP13 USP2 USP24 USP28 USP40 USP51 USP53 USP7 USP8 UTRN VAMP2 VAPA VAPB VASP VAT1 VAX1 VBP1 VCAN VDR VPS37A VPS45 VSNL1 VTN VWDE WARS2 WASF2 WDR19 WDR33 WDR47 WDR48 WDR53 WDR97 WFIKKN2 WIPF2 WIPF3 WNT5A WWTR1 XK XKR6 XKR8 XXYLT1 XYLT1 YARS1 YIPF6 YPEL5 ZBTB20 ZBTB26 ZBTB40 ZC3H11A ZC3H12C ZC3HAV1 ZCCHC24 ZCCHC4 ZDHHC23 ZDHHC3 ZDHHC6 ZDHHC7 ZDHHC9 ZEB2 ZFAT ZFC3H1 ZFHX2 ZFHX3 ZFHX4 ZFP91 ZFR ZFTRAF1 ZFYVE16 ZHX1 ZMAT3 ZMYM2 ZMYM4 ZNF134 ZNF141 ZNF142 ZNF185 ZNF215 ZNF229 ZNF24 ZNF280C ZNF318 ZNF32 ZNF326 ZNF362 ZNF37A ZNF384 ZNF385A ZNF395 ZNF451 ZNF511 ZNF512B ZNF514 ZNF519 ZNF529 ZNF547 ZNF571 ZNF575 ZNF592 ZNF593 ZNF595 ZNF606 ZNF609 ZNF616 ZNF629 ZNF677 ZNF69 ZNF691 ZNF707 ZNF713 ZNF726 ZNF79 ZSCAN2 ZZZ3
